Paper: PMC11975054
Source: Rummagene, which extracts columns of genes from supplementary tables. Genes are given as human symbols even where the study used another organism, and not in the table's order.

Column: nihpp-2503.19243v1.nxml-Table_5-Cytokine
Genes (6): IL6 IL15 CCL2 CXCL10 IL18 IFNG
